Paper: PMC11750089
Source: Rummagene, which extracts columns of genes from supplementary tables. Genes are given as human symbols even where the study used another organism, and not in the table's order.

Column: ppat.1012854.s012.xlsx-Fig1C-Well_Position
Genes (21): ACKR2, ATP5PF, C12orf57, C4A, C5, C6, C7, C9, CENPX, DIO2, F10, F11, F12, F5, F7, F8, F9, MAB21L3, SEMA4D, TWF1, UBA7

Column: ppat.1012854.s016.xlsx-Fig5D-Target
Genes (5): GAPDH, GBP1, GBP2, IL6, ISG15

Column: ppat.1012854.s016.xlsx-Fig5F-Target
Genes (6): GAPDH, GBP1, GBP2, IL6, ISG15, TNF
